Gene lists read by software from the paper's tables and supplementary files (Rummagene). Names were converted to human gene symbols, whatever the organism studied; row order is not kept.

Genes (2038): A1BG, A2M, AARS1, ABCE1, ABHD11, ABHD14B, ABI3BP, ABRACL, ACAA1, ACAA2, ACAD9, ACADM, ACADSB, ACADVL, ACAT1, ACAT2, ACBD3, ACIN1, ACLY, ACO2, ACOT13, ACOT9, ACP1, ACP2, ACP5, ACSL1, ACSL5, ACTA2, ACTG2, ACTL6A, ACTN1, ACTN4, ACTR1A, ACTR1B, ACTR2, ACTR3, ADA, ADAM10, ADD1, ADH5, ADI1, ADIPOQ, ADISSP, ADK, ADPRS, ADRM1, ADSL, ADSS2, AEBP1, AFM, AGR2, AGT, AHCY, AHCYL1, AHNAK, AHSA1, AHSG, AHSP, AIF1, AIFM1, AIMP1, AIMP2, AIP, AK1, AK2, AK3, AK4, AKAP12, AKR1A1, AKR1B1, AKR7A2, ALAD, ALCAM, ALDH16A1, ALDH18A1, ALDH1A1, ALDH1A2, ALDH1A3, ALDH1B1, ALDH2, ALDH3A2, ALDH6A1, ALDH7A1, ALDH9A1, ALDOA, ALOX5AP, ALYREF, AMBP, AMPD3, ANK1, ANKFY1, ANP32A, ANP32B, ANP32E, ANPEP, ANXA1, ANXA11, ANXA3, ANXA4, ANXA5, ANXA6, ANXA7, AOC3, AP1B1, AP1G1, AP1M1, AP1S1, AP1S2, AP2A1, AP2A2, AP2B1, AP2M1, AP3D1, AP3S1, APCS, APEH, APEX1, API5, APMAP, APOA1, APOA2, APOA4, APOB, APOBR, APOC1, APOC3, APOE, APOF, APOH, APOL1, APOL2, APOM, APPL1, APRT, AQP1, ARCN1, ARF4, ARF5, ARF6, ARFGAP2, ARFGAP3, ARFIP1, ARHGAP1, ARHGAP25, ARHGAP40, ARHGDIA, ARHGDIB, ARL1, ARL3, ARL6IP5, ARL8A, ARMC10, ARPC1A, ARPC1B, ARPC2, ARPC3, ARPC5, ARPC5L, ARRB1, ASAH1, ASL, ASPH, ASPN, ASRGL1, ASS1, ATG3, ATG7, ATIC, ATL3, ATOX1, ATP1A1, ATP1B1, ATP1B3, ATP2A2, ATP2B4, ATP5F1A, ATP5F1B, ATP5F1C, ATP5F1D, ATP5IF1, ATP5ME, ATP5MG, ATP5MK, ATP5PB, ATP5PD, ATP5PO, ATP6V0A1, ATP6V0D1, ATP6V1A, ATP6V1B2, ATP6V1C1, ATP6V1E1, ATP6V1F, ATP6V1G1, ATP6V1H, ATPAF1, ATRN, ATXN10, AZGP1, AZU1, B2M, B4GALT1, BAG2, BAG3, BANF1, BASP1, BAX, BCAM, BCAP31, BCL2L13, BDH2, BGN, BID, BIN1, BIN2, BKGD, BLMH, BLVRA, BLVRB, BPGM, BPI, BPIFB1, BSG, BST1, BTD, BTF3, BTF3L4, BUB3, BZW1, C16orf89, C1QA, C1QB, C1QBP, C1QC, C1QTNF6, C1R, C1S, C2, C3, C4A, C4B, C4BPA, C5, C6, C7, C8A, C8B, C8G, C9, CA1, CA2, CA3, CAB39, CACYBP, CAD, CADM1, CALB2, CALD1, CALR, CALU, CAMP, CAND1, CANX, CAP1, CAP2, CAPG, CAPN1, CAPN2, CAPNS1, CAPRIN1, CAPS, CAPZA1, CAPZA2, CAPZB, CARHSP1, CARM1, CASP1, CASP3, CAST, CAT, CATSPER2, CAV1, CAVIN1, CAVIN2, CAVIN3, CBR1, CBX1, CBX3, CCAR2, CCDC12, CCDC124, CCDC47, CCS, CCT2, CCT3, CCT4, CCT5, CCT6A, CCT6B, CCT7, CCT8, CD109, CD14, CD163, CD180, CD248, CD34, CD36, CD44, CD47, CD53, CD59, CD5L, CD63, CD68, CD7, CD74, CD81, CD9, CD99, CDC37, CDC42, CDC5L, CDH1, CDH11, CDH13, CDK5RAP3, CDS2, CDV3, CES1, CFB, CFD, CFH, CFI, CFL1, CFL2, CHCHD3, CHGA, CHMP4A, CHMP4B, CHP1, CIAO2A, CIAPIN1, CIB1, CILP, CIRBP, CISD1, CISD2, CKAP4, CKB, CLEC11A, CLEC3B, CLIC1, CLIC2, CLIC4, CLN3, CLNS1A, CLTA, CLTB, CLTC, CLU, CMA1, CMBL, CMPK1, CNBP, CNDP2, CNN1, CNN2, CNN3, CNOT12, CNP, CNPY2, CNPY4, COASY, COL12A1, COL14A1, COL15A1, COL18A1, COL1A1, COL1A2, COL22A1, COL3A1, COL4A1, COL4A2, COL5A1, COL5A2, COL6A1, COL6A2, COL6A3, COLGALT1, COMT, COPA, COPB1, COPB2, COPE, COPG1, COPG2, COPS4, COPS5, COPS6, COPS8, COPS9, COPZ1, CORO1A, CORO1B, CORO1C, COTL1, COX4I1, COX5A, COX5B, COX6A1, COX6C, COX7A2, COX7C, COXFA4, CP, CPA3, CPB2, CPM, CPN2, CPNE1, CPNE3, CPOX, CPQ, CPSF6, CPVL, CPXM1, CRABP2, CRIP1, CRIP2, CRK, CRKL, CRMP1, CROCC, CRYAB, CRYL1, CRYZ, CS, CSE1L, CSRP1, CST3, CSTB, CTBP1, CTBP2, CTNNA1, CTNNA2, CTNNB1, CTNND1, CTSA, CTSB, CTSC, CTSD, CTSG, CTSH, CTSL, CTSS, CTSZ, CTTN, CUTA, CYB5A, CYB5B, CYB5R1, CYB5R3, CYBA, CYBB, CYC1, CYCS, CYFIP1, CYP27A1, CYRIB, CZIB, DAB2, DAD1, DAG1, DARS1, DAZAP1, DBI, DBN1, DBNL, DCN, DCPS, DCTN2, DCTN3, DCTPP1, DCUN1D1, DCXR, DDAH1, DDAH2, DDB1, DDI2, DDOST, DDRGK1, DDX1, DDX17, DDX5, DDX6, DECR1, DENND3, DES, DFFA, DGLUCY, DHRS7, DHRS9, DHX15, DHX9, DIABLO, DIAPH1, DLAT, DLD, DLST, DMTN, DNAJA1, DNAJA2, DNAJB11, DNAJC8, DNASE2, DNM1L, DNPEP, DNPH1, DPP3, DPP4, DPP7, DPP9, DPT, DPY30, DPYD, DPYSL2, DPYSL3, DR1, DSG2, DSTN, DUSP3, DUT, DYNC1H1, DYNC1I2, DYNC1LI1, DYNC1LI2, DYNLL1, DYNLL2, DYNLT3, ECE1, ECH1, ECHS1, ECM1, EDF1, EEA1, EEF1B2, EEF1D, EEF1G, EEF2, EFEMP1, EFEMP2, EFHD2, EFTUD2, EHD1, EHD2, EHD4, EIF2S1, EIF3A, EIF3B, EIF3E, EIF3F, EIF3G, EIF3H, EIF3I, EIF3K, EIF3L, EIF3M, EIF4A1, EIF4A2, EIF4A3, EIF4B, EIF4E, EIF4G1, EIF4G2, EIF4H, EIF6, ELANE, ELAPOR1, ELAVL1, ELOB, ELOC, EMD, EMILIN1, EML2, EML4, ENAH, ENG, ENO1, ENO2, ENPEP, ENPP1, ENTPD1, ENY2, EPB41, EPB41L2, EPB41L3, EPB42, EPCAM, EPHX1, EPM2AIP1, EPRS1, EPS15L1, ERAP1, ERGIC1, ERH, ERLIN2, ERMP1, ERO1A, ERP29, ERP44, ESD, ESYT1, ETF1, ETFA, ETFB, ETHE1, EVL, EWSR1, EZR, F12, F13A1, F2, FABP3, FABP5, FAH, FAHD1, FAM114A1, FAM162A, FAM3C, FAP, FARP1, FARSB, FASN, FBL, FBLIM1, FBLN1, FBLN2, FBLN5, FBN1, FBP1, FBP2, FCER1G, FCGBP, FCGR3A, FCGRT, FCN3, FDPS, FDX1, FERMT2, FERMT3, FGA, FGB, FGG, FH, FHL1, FHL2, FIS1, FKBP10, FKBP11, FKBP15, FKBP2, FKBP3, FKBP4, FKBP5, FKBP7, FKBP9, FLII, FLNA, FLNB, FLNC, FLOT1, FLOT2, FMOD, FN1, FNTA, FOLR1, FSCB, FSCN1, FTH1, FTL, FTO, FUBP1, FUBP3, FUCA1, FUS, G3BP1, G6PD, GAA, GALE, GALK1, GALM, GANAB, GAPDH, GART, GATD3, GBE1, GBP1, GBP2, GC, GCA, GCHFR, GCLC, GCLM, GCN1, GCSH, GDA, GDI1, GDI2, GET3, GFPT1, GFUS, GGCT, GGH, GGT5, GIMAP1, GIMAP4, GJA1, GLA, GLB1, GLG1, GLIPR2, GLMP, GLO1, GLOD4, GLRX, GLRX3, GLS, GLUL, GM2A, GMDS, GMFB, GMFG, GMPPA, GMPPB, GMPR, GMPS, GNAI1, GNAI2, GNAI3, GNAS, GNB1, GNB2, GNB4, GNG12, GNLY, GNPDA1, GNS, GOLGB1, GOLM1, GORASP2, GOT1, GOT2, GP1BA, GP1BB, GP9, GPD1L, GPD2, GPI, GPNMB, GPX1, GPX3, GPX4, GRB2, GRHPR, GRN, GSDMD, GSDME, GSN, GSR, GSS, GSTK1, GSTM2, GSTM3, GSTO1, GSTP1, GSTZ1, GTF2I, GUK1, GULP1, GUSB, GYPC, GZMA, H1-0, H1-1, H1-10, H1-5, H3-7, H3C1, H3C15, H4C1, H6PD, HABP2, HACD3, HADH, HADHA, HADHB, HAGH, HBA1, HBA2, HBB, HBD, HBG1, HBG2, HBQ1, HBZ, HCFC1, HCK, HCLS1, HDAC2, HDDC3, HDGF, HDHD2, HDLBP, HEBP1, HEBP2, HEXA, HEXB, HGD, HIBADH, HIBCH, HINT1, HINT2, HK1, HK3, HLA-A, HLA-B, HLA-C, HLA-DMB, HLA-DPA1, HLA-DPB1, HLA-DQA1, HLA-DQB1, HLA-DRA, HLA-DRB1, HLA-E, HM13, HMBS, HMGA1, HMGB2, HMGCL, HMGN1, HMGN2, HMOX1, HNMT, HNRNPA0, HNRNPA2B1, HNRNPA3, HNRNPAB, HNRNPC, HNRNPD, HNRNPDL, HNRNPF, HNRNPH1, HNRNPH2, HNRNPH3, HNRNPK, HNRNPL, HNRNPM, HNRNPR, HNRNPU, HNRNPUL1, HOOK3, HP, HP1BP3, HPCAL1, HPR, HPRT1, HPX, HRG, HSBP1, HSD11B2, HSD17B10, HSD17B11, HSD17B4, HSDL2, HSP90AA1, HSP90AB1, HSP90B1, HSPA1A, HSPA2, HSPA4, HSPA5, HSPA6, HSPA8, HSPA9, HSPB1, HSPB6, HSPD1, HSPE1, HSPG2, HSPH1, HTRA1, HUWE1, HVCN1, HYOU1, HYPK, IAH1, IARS1, IARS2, ICAM1, IDH1, IDH2, IDH3A, IDO1, IFI16, IFI30, IFI35, IGF2R, IGFALS, IGFBP1, IGFBP4, IGFBP7, IKBIP, IL18, ILF2, ILF3, ILK, IMMT, IMPA1, IMPDH2, INF2, IPO5, IPO7, IPO9, IQGAP1, IQGAP2, ISG15, ISLR, ISOC1, ISOC2, IST1, ISYNA1, ITGA1, ITGA2, ITGA2B, ITGA3, ITGA5, ITGA6, ITGAM, ITGAV, ITGAX, ITGB1, ITGB2, ITGB3, ITGB5, ITGB6, ITIH1, ITIH2, ITIH3, ITIH4, ITPA, IVD, JPT1, JUP, KANK2, KARS1, KATNAL2, KCNAB2, KCTD12, KDSR, KGD4, KHDRBS1, KHSRP, KIAA1210, KIF13B, KIF5B, KLKB1, KNG1, KPNA4, KPNB1, KRT17, KRT18, KRT19, KTN1, KYNU, LAIR1, LAMA2, LAMA4, LAMA5, LAMB1, LAMB2, LAMC1, LAMP1, LAMP2, LAMTOR1, LAMTOR2, LAMTOR3, LAMTOR4, LAMTOR5, LAP3, LASP1, LBR, LCN2, LCP1, LDHA, LDHB, LETM1, LGALS1, LGALS3, LGALS3BP, LGALS9, LGMN, LHPP, LIMS1, LIPA, LMAN1, LMAN2, LMCD1, LMNA, LMNB1, LMNB2, LMOD1, LOC102724971, LONP1, LPCAT2, LPP, LPXN, LRG1, LRP1, LRPAP1, LRPPRC, LRR1, LRRC59, LRRFIP1, LSAMP, LSM12, LSM2, LSM3, LSM4, LSM5, LSM6, LSM8, LSP1, LTA4H, LTF, LUM, LXN, LYPLA1, LYPLA2, LYVE1, LYZ, LZIC, M6PR, MACF1, MACROH2A1, MACROH2A2, MAN2B1, MANF, MAOA, MAOB, MAP1S, MAP2K2, MAP4, MAPK1, MAPRE1, MARCKS, MARCKSL1, MAT2A, MAT2B, MATN2, MATR3, MBOAT7, MCAM, MCCC2, MCM2, MCM3, MCM4, MCM5, MCM6, MCM7, MDH1, MDH2, ME1, ME2, MFAP2, MFAP4, MFAP5, MGLL, MGST3, MICAL1, MIF, MLEC, MME, MMP10, MMP14, MMP2, MMP7, MMP8, MMP9, MNDA, MOGS, MOXD1, MPDU1, MPI, MPO, MPP1, MPST, MRC1, MRC2, MRGPRF, MRI1, MRPL12, MSN, MSR1, MT-ATP6, MT-CO2, MT-CO3, MTAP, MTCH2, MTDH, MTHFD1, MTPN, MUC1, MUC16, MUC4, MUC5AC, MUC5B, MUC6, MVP, MXRA7, MYADM, MYCBP, MYDGF, MYH10, MYH11, MYH14, MYH9, MYL6, MYL9, MYLK, MYO1C, MYO1D, MYOF, NACA, NAE1, NAGA, NAGK, NAMPT, NANS, NAP1L1, NAP1L4, NAPA, NAPRT, NARS1, NASP, NAXE, NCAM1, NCEH1, NCF2, NCF4, NCLN, NCSTN, NDRG1, NDRG2, NDUFA10, NDUFA13, NDUFA5, NDUFA6, NDUFA7, NDUFA8, NDUFA9, NDUFAB1, NDUFB10, NDUFB11, NDUFB8, NDUFS1, NDUFS3, NDUFS5, NDUFS6, NDUFS8, NDUFV1, NDUFV2, NECAP2, NEK9, NES, NEXN, NGRN, NHERF1, NIBAN1, NIBAN2, NID1, NID2, NIF3L1, NIPSNAP3A, NIT2, NME1, NNMT, NNT, NONO, NOP56, NPC2, NPEPPS, NPL, NPM1, NQO2, NRP1, NSF, NSFL1C, NT5C, NT5E, NUCB1, NUCLEOLIN, NUDC, NUDCD2, NUDT19, NUDT21, NUDT3, NUDT5, NUMA1, NUP210, NUP62, NUP93, NUTF2, NXF1, OCIAD1, OCIAD2, OGDH, OGN, OLA1, OLFML1, OLFML3, OPA1, ORM1, ORM2, OSTC, OSTF1, OTUB1, OXCT1, OXSR1, P2RX4, P3H1, P4HA1, P4HB, PA2G4, PABPC1, PABPC4, PABPN1, PADI4, PAEP, PAFAH1B1, PAFAH1B2, PAFAH1B3, PAICS, PAIP1, PAK2, PALLD, PAM, PAMR1, PAPSS1, PARK7, PARP1, PARP4, PARVA, PAWR, PAXX, PBXIP1, PCBD1, PCBP1, PCCA, PCK2, PCMT1, PCNA, PCNP, PCOLCE, PCP4, PCYOX1, PDCD10, PDCD4, PDCD5, PDCD6, PDCD6IP, PDGFRB, PDHA1, PDHB, PDIA3, PDIA4, PDIA6, PDLIM1, PDLIM3, PDLIM4, PDLIM5, PDLIM7, PDPR, PDXK, PDZD11, PEA15, PEBP1, PECAM1, PEF1, PELP1, PEPD, PF4, PFAS, PFDN1, PFDN2, PFDN4, PFDN5, PFDN6, PFKL, PFKM, PFKP, PFN1, PFN2, PGAM1, PGD, PGK1, PGLS, PGLYRP1, PGLYRP2, PGM1, PGM2, PGM3, PGM5, PGRMC1, PGRMC2, PHB1, PHB2, PHF5A, PHGDH, PHPT1, PHYHD1, PHYHIPL, PIGR, PIKFYVE, PIN1, PIN4, PITHD1, PITPNA, PITPNB, PKHD1L1, PLAA, PLCD1, PLD3, PLEC, PLEKHO2, PLG, PLIN2, PLIN3, PLOD1, PLOD3, PLP2, PLPP1, PLS3, PLTP, PLXDC2, PML, PMPCA, PMVK, PNP, PODXL, POLR2C, PON1, PON2, POR, POSTN, PPA1, PPA2, PPBP, PPIA, PPIB, PPID, PPIF, PPIH, PPIL1, PPL, PPM1A, PPM1B, PPM1F, PPM1G, PPME1, PPP1CB, PPP1R12A, PPP1R14B, PPP1R7, PPP2CB, PPP2R1A, PPP3R1, PPP5C, PPT1, PRAF2, PRAMEF12, PRCP, PRDM5, PRDX1, PRDX2, PRDX3, PRDX4, PRDX5, PRDX6, PRELP, PREP, PRF1, PRKAR1A, PRKAR2A, PRKCSH, PRKDC, PRMT1, PROCR, PROM1, PROS1, PRPF19, PRPF31, PRPF40A, PRRC1, PRSS8, PRTN3, PRXL2A, PSAP, PSAT1, PSMA1, PSMA2, PSMA3, PSMA4, PSMA5, PSMA6, PSMA7, PSMB1, PSMB10, PSMB2, PSMB3, PSMB4, PSMB5, PSMB6, PSMB7, PSMB8, PSMB9, PSMC1, PSMC2, PSMC3, PSMC4, PSMC5, PSMC6, PSMD1, PSMD10, PSMD11, PSMD12, PSMD13, PSMD14, PSMD2, PSMD3, PSMD4, PSMD5, PSMD6, PSMD7, PSMD8, PSMD9, PSME1, PSME2, PSME3, PSMF1, PSPC1, PTBP1, PTGES3, PTGFRN, PTGIS, PTGR1, PTK7, PTMA, PTMS, PTPA, PTPN1, PTPN6, PTPRC, PTRHD1, PTTG1IP, PUF60, PURA, PURB, PXN, PYCARD, PYGB, PYGL, PYM1, QDPR, QKI, QPRT, QSOX1, RAB10, RAB14, RAB18, RAB1A, RAB21, RAB2A, RAB31, RAB32, RAB35, RAB39A, RAB3D, RAB5A, RAB5B, RAB5C, RAB7A, RAB8A, RAB8B, RAC1, RAC2, RACK1, RAD23A, RAD23B, RAD50, RAI14, RALB, RALY, RAN, RANBP1, RANGAP1, RAP1A, RARRES1, RARS1, RBBP4, RBBP7, RBM14, RBM3, RBM8A, RBP1, RBP4, RBPMS, RBX1, RCC1, RCN1, RCN2, RCN3, RDH11, RDX, RECQL, REEP5, RENBP, REXO2, RFTN1, RFX1, RHOC, RHOG, RMDN3, RNASET2, RNF213, RNH1, RNPEP, RO60, RPA1, RPA2, RPA3, RPE, RPIA, RPL10A, RPL11, RPL12, RPL13, RPL14, RPL15, RPL17, RPL18, RPL18A, RPL19, RPL21, RPL22, RPL23, RPL23A, RPL24, RPL27, RPL27A, RPL28, RPL29, RPL3, RPL30, RPL34, RPL35, RPL35A, RPL38, RPL4, RPL5, RPL6, RPL7, RPL7A, RPL8, RPL9, RPLP1, RPLP2, RPN1, RPN2, RPRD1B, RPS11, RPS12, RPS13, RPS14, RPS15, RPS15A, RPS16, RPS18, RPS19, RPS2, RPS20, RPS21, RPS23, RPS24, RPS25, RPS27, RPS28, RPS29, RPS3, RPS3A, RPS5, RPS6, RPS7, RPS8, RPS9, RRAGA, RRAS, RRAS2, RRBP1, RRM1, RSU1, RTCA, RTCB, RTN3, RTN4, RTRAF, RUFY1, RUVBL1, RUVBL2, S100A1, S100A10, S100A11, S100A12, S100A13, S100A16, S100A2, S100A4, S100A6, S100A8, S100A9, S100P, SAA4, SACM1L, SAE1, SAMHD1, SAMM50, SAP18, SAR1A, SARNP, SBSPON, SCAMP2, SCAMP3, SCARB2, SCCPDH, SCFD1, SCGB1D2, SCGB2A1, SCIN, SCLY, SCP2, SCPEP1, SCRN1, SCRN2, SDC2, SDCBP, SDHA, SDHB, SEC11A, SEC13, SEC22B, SEC23A, SEC23B, SEC23IP, SEC24C, SEC24D, SEC31A, SEC61A1, SEC61B, SEL1L, SELENBP1, SELENOH, SELENOM, SELENOP, SEPHS1, SERBP1, SERPINA1, SERPINA3, SERPINA4, SERPINA5, SERPINA6, SERPINA7, SERPINB1, SERPINB6, SERPINB9, SERPINC1, SERPIND1, SERPINF1, SERPINF2, SERPING1, SERPINH1, SF1, SF3A1, SF3A3, SF3B1, SF3B2, SF3B3, SF3B4, SF3B6, SFN, SFPQ, SFRP4, SFXN1, SFXN3, SGCD, SGTA, SH3BGRL, SH3BGRL3, SH3GL1, SH3GLB1, SHBG, SHMT1, SHMT2, SIAE, SIGLEC1, SKIL, SKP1, SLC16A1, SLC16A3, SLC25A1, SLC25A11, SLC25A13, SLC25A24, SLC25A3, SLC25A5, SLC2A1, SLC34A2, SLC35F6, SLC39A7, SLC3A2, SLC40A1, SLC4A1, SLC75A1, SLIRP, SLMAP, SLPI, SMARCE1, SMS, SMTN, SMU1, SNAP23, SNCA, SND1, SNRNP200, SNRPA, SNRPA1, SNRPD1, SNRPD2, SNRPD3, SNRPE, SNRPF, SNTB2, SNU13, SNX1, SNX12, SNX2, SNX3, SNX5, SNX6, SNX9, SOAT1, SOD1, SOD2, SOD3, SORBS1, SORD, SPARC, SPARCL1, SPCS2, SPCS3, SPON1, SPP1, SPRR3, SPTA1, SPTAN1, SPTB, SPTBN1, SPTBN5, SPTLC1, SQOR, SRI, SRM, SRP14, SRP68, SRP9, SRPRB, SRRT, SRSF1, SRSF11, SRSF2, SRSF3, SRSF7, SSB, SSBP1, SSR1, SSR3, SSR4, STAT1, STAT3, STC1, STEAP4, STIP1, STK10, STMN1, STMN2, STOM, STOML2, STRAP, STT3A, STX12, STX18, STX7, STXBP2, SUB1, SUCLA2, SUCLG1, SUCLG2, SUGT1, SUMF2, SUMO1, SUMO2, SUMO4, SUN2, SUPT5H, SURF4, SWAP70, SYNCRIP, SYNE2, SYNGR2, SYNJ2BP, SYNM, SYNPO2, SYPL1, TACSTD2, TAF15, TAGLN, TAGLN2, TALDO1, TANGO2, TAP1, TAP2, TAPBP, TARDBP, TATDN3, TAX1BP3, TBCA, TBCB, TBCC, TBXAS1, TCEA1, TCEAL3, TCN1, TCP1, TES, TF, TFG, TFRC, TGFB1I1, TGFBI, TGM2, TGOLN2, THBS2, THSD4, THY1, TIA1, TIMCC, TIMM13, TIMP1, TIPRL, TJP1, TKT, TLN1, TLN2, TM9SF2, TM9SF3, TMED10, TMED2, TMED4, TMED5, TMED7, TMED9, TMEM109, TMEM119, TMEM165, TMEM33, TMEM43, TMOD1, TMOD3, TMPO, TMSB10, TMT1A, TMX1, TMX4, TNC, TNFAIP2, TNFAIP8, TNFSF13B, TNS1, TNXB, TOLLIP, TOM1, TOMM22, TOMM7, TOMM70, TOR1AIP1, TP53BP1, TP53I3, TPBG, TPD52, TPD52L2, TPI1, TPM1, TPM2, TPM4, TPP1, TPP2, TPPP3, TPR, TPT1, TRAP1, TRIM21, TRIM25, TRIM28, TRIM29, TRIM33, TRIOBP, TRIP6, TRIR, TRMT112, TSLIG3B, TSN, TSPAN14, TST, TTC38, TTLL12, TTN, TTR, TUBA1B, TUBA4A, TUBB, TUBB1, TUBB3, TUBB4A, TUBB4B, TUBB6, TUBB8, TUFM, TWF1, TWF2, TXN, TXN2, TXNDC12, TXNDC17, TXNDC5, TXNL1, TXNRD1, TYMP, TYROBP, U2AF1, U2AF2, UBA1, UBA2, UBA3, UBAP2L, UBE2I, UBE2K, UBE2L3, UBE2V1, UBE2V2, UBFD1, UBQLN2, UBXN1, UCHL1, UCHL3, UFC1, UFL1, UFM1, UGDH, UGGT1, UGP2, UNC93B1, UPF1, UQCRB, UQCRC1, UQCRC2, UQCRH, UROD, USO1, USP14, USP29, USP5, USP7, USP9X, UTRN, VAC14, VAMP8, VAPA, VAPB, VARS1, VASN, VASP, VAT1, VBP1, VCAN, VCL, VCP, VDAC1, VDAC2, VDAC3, VIM, VNN1, VPS26A, VPS29, VPS35, VPS4B, VTN, VWA1, VWF, WARS1, WASF2, WDR1, WDR81, WFDC2, WFS1, XPNPEP1, XPO1, XPO7, XRCC5, XRCC6, YKT6, YWHAB, YWHAE, YWHAG, YWHAH, YWHAQ, YWHAZ, ZNF185, ZYX
Column: 41598_2020_58362_MOESM2_ESM.xlsx-Raw-T_Gene_names; 41598_2020_58362_MOESM2_ESM.xlsx-Z-score-T_Gene_names
Caption: The proteomic analysis identified 2307 proteins with a false discovery rate (FDR) of **1**  Dataset 1

Genes (534): A2M, ABI3BP, ACLY, ACOT9, ACP1, ACSL5, ACTA2, ACTG2, ADIPOQ, ADK, AEBP1, AFM, AGR2, AHNAK, AHSA1, AHSP, AIFM1, AK2, AKAP12, AKR1A1, ALDH2, ALDH6A1, ALDOA, ALYREF, ANXA11, ANXA3, ANXA4, ANXA6, AOC3, APEH, APEX1, APOA1, APOA2, APOC3, APOL1, APOM, ARCN1, ARFIP1, ARPC3, ASPH, ASRGL1, ATIC, ATP2B4, ATP5IF1, ATP5PB, ATP6V1A, ATP6V1B2, ATP6V1E1, ATP6V1F, ATP6V1G1, BAG2, BCAM, BCL2L13, BGN, BKGD, BLMH, BLVRB, BPGM, BUB3, CA1, CA2, CALB2, CALD1, CANX, CAPN1, CAPRIN1, CAPZA2, CAV1, CAVIN1, CAVIN3, CBX3, CCT2, CCT3, CCT4, CCT5, CCT7, CD109, CD14, CD34, CD44, CD47, CD59, CD5L, CD81, CD99, CDH1, CDH11, CDH13, CFL2, CHCHD3, CHMP4B, CLEC11A, CLN3, CMPK1, CNDP2, CNN1, COL12A1, COL14A1, COL15A1, COL18A1, COL1A1, COL1A2, COL4A1, COL4A2, COL5A1, COL5A2, COL6A1, COL6A2, COL6A3, COMT, COPB1, CPNE1, CPNE3, CRABP2, CRIP1, CS, CSE1L, CSRP1, CTBP2, CTNNA1, CTNNB1, CTTN, CYCS, DAG1, DARS1, DCN, DCXR, DDAH1, DDAH2, DDI2, DDX1, DDX17, DDX5, DES, DHX9, DIAPH1, DLST, DMTN, DNAJA1, DPP4, DPT, DPYSL3, DSG2, DSTN, DUT, DYNC1LI1, ECHS1, EDF1, EEF1D, EEF1G, EEF2, EFEMP1, EHD2, EIF3A, EIF3E, EIF3G, EIF4A1, EIF4A3, EIF4E, EMILIN1, EML4, ENG, ENO1, ENPEP, ENTPD1, EPCAM, EPHX1, ERGIC1, ERP29, ESYT1, F2, FABP3, FAP, FBLN1, FBLN2, FBLN5, FBN1, FCN3, FDPS, FGB, FGG, FH, FHL2, FKBP11, FKBP4, FKBP5, FLNA, FLNC, FMOD, FN1, FTH1, FUCA1, FUS, G3BP1, GANAB, GAPDH, GCLC, GDA, GDI1, GFPT1, GFUS, GGT5, GLA, GLG1, GLIPR2, GLOD4, GLRX3, GLUL, GNAI2, GNAI3, GNB1, GNB2, GOLGB1, GOT1, GPD2, GPI, GSS, GSTM3, GSTO1, GSTP1, GUSB, H1-10, HADHA, HBG1, HDAC2, HDGF, HDLBP, HEBP2, HGD, HM13, HMGCL, HNRNPA0, HNRNPA2B1, HNRNPA3, HNRNPAB, HNRNPD, HNRNPDL, HNRNPH1, HNRNPH2, HNRNPH3, HNRNPK, HNRNPL, HNRNPM, HNRNPR, HNRNPU, HNRNPUL1, HPR, HPRT1, HSD11B2, HSD17B4, HSP90AA1, HSP90AB1, HSPA8, HSPB6, HSPG2, IDH1, IDH2, IDO1, ILF2, ILF3, IMPA1, ITGA1, ITGA2, ITGA3, ITGA5, ITGAV, ITGB1, ITGB6, ITPA, KANK2, KARS1, KATNAL2, KCTD12, KHDRBS1, KIF5B, LAMA4, LAMB1, LAMB2, LAMC1, LDHA, LDHB, LGALS1, LMNA, LMNB2, LMOD1, LONP1, LPP, LRP1, LRPPRC, LSM12, LSM2, LUM, LYPLA1, LYPLA2, MANF, MAOA, MAP4, MAT2A, MATR3, MCAM, MFAP4, MGST3, MMP7, MOXD1, MPDU1, MPST, MRC1, MRC2, MSN, MTPN, MUC1, MYH10, MYL6, MYL9, MYO1C, NACA, NAMPT, NANS, NAP1L1, NAPRT, NDUFA13, NDUFA5, NDUFA7, NES, NEXN, NID1, NID2, NNT, NONO, NPM1, NQO2, NRP1, NT5E, NUCLEOLIN, NUDCD2, NUDT3, NUTF2, OCIAD2, OGN, OLFML1, OLFML3, OPA1, OXSR1, P4HA1, PABPC1, PADI4, PAEP, PAFAH1B2, PAICS, PAPSS1, PCBD1, PCBP1, PCOLCE, PCYOX1, PDCD6IP, PDIA3, PDIA6, PDLIM3, PDLIM7, PEA15, PECAM1, PFDN6, PFKL, PFN2, PGAM1, PGD, PGK1, PGM5, PHB1, PHB2, PIN4, PLEC, PLG, PLIN3, PLOD1, PLP2, PLXDC2, PNP, PON1, POSTN, PPA1, PPIB, PPID, PPP2R1A, PRCP, PRDX2, PRELP, PREP, PRKAR1A, PRKDC, PROCR, PRPF19, PRPF40A, PRXL2A, PSMA1, PSMA4, PSMA7, PSMB4, PSMB5, PSMB8, PSMC3, PSMC4, PSMC5, PSMC6, PSMD11, PSMD13, PSME1, PSME2, PSME3, PTBP1, PTGFRN, PTGIS, PTGR1, PTMA, PTPN6, PUF60, RAD50, RALY, RAN, RANBP1, RARS1, RBP1, RBPMS, RCN3, RNASET2, RNH1, RPL10A, RPL12, RPL14, RPL17, RPL23, RPL28, RPL30, RPL9, RPS15A, RPS16, RPS19, RPS20, RPS3, RPS5, RPS7, RRAS, RRBP1, RTRAF, RUVBL1, S100A1, S100A10, S100A6, S100P, SAA4, SCRN1, SDCBP, SDHA, SELENOM, SERBP1, SERPINA6, SF3A3, SF3B1, SF3B2, SF3B4, SFN, SFPQ, SFXN1, SH3BGRL, SKIL, SLC25A1, SLC25A24, SLC25A5, SLC2A1, SLIRP, SLMAP, SMARCE1, SNCA, SND1, SNRPA, SNRPA1, SNRPD3, SNRPE, SOD3, SORD, SPTAN1, SPTBN1, SRP9, SRRT, STIP1, STMN1, STXBP2, SYNCRIP, TACSTD2, TAF15, TAGLN, TALDO1, TGFBI, TM9SF3, TMEM109, TMEM119, TMEM43, TMPO, TNS1, TNXB, TOMM22, TPD52, TPI1, TPM1, TPM2, TPM4, TPP2, TRIM28, TST, TTLL12, TUBB3, TUBB4B, TXN2, U2AF1, UBE2I, UBE2L3, UBFD1, UCHL1, UFC1, UGDH, USP14, USP29, USP5, VCL, VCP, VDAC1, VIM, VPS4B, WARS1, WDR1, XPO7, XRCC5, XRCC6, ZYX
Column: 41598_2020_58362_MOESM2_ESM.xlsx-581_sign_proteins_paired_t-test-T_Gene_names
Caption: The proteomic analysis identified 2307 proteins with a false discovery rate (FDR) of **1**  Dataset 1

Genes (133): ACAA1, ACADM, ACADVL, ACLY, ADH5, ADIPOQ, ADSL, ALDH1A1, ALDH2, APOA1, APOA2, ATP5F1A, ATP5F1B, ATP5F1C, ATP5F1D, ATP5ME, ATP5MG, ATP5PB, ATP5PD, ATP5PO, BDH2, CAT, CCS, COX4I1, COX5A, COX5B, COX6A1, COX6C, COX7C, COXFA4, CYB5A, CYB5B, CYBA, CYBB, CYC1, CYCS, DCXR, DECR1, DHRS7, DLD, ECH1, ECHS1, ERO1A, ETFA, ETFB, ETHE1, FASN, FDX1, FTO, G6PD, GAA, GBE1, GFPT1, GLRX, GNAS, GNB1, GNB2, GNB4, GNG12, GPX1, H6PD, HADH, HADHA, HADHB, HIBADH, HMOX1, HSD17B10, HSD17B11, HSD17B4, IDH1, IQGAP1, KDSR, MARCKS, MT-ATP6, MT-CO2, MT-CO3, NCF4, NDUFA10, NDUFA13, NDUFA5, NDUFA6, NDUFA7, NDUFA8, NDUFA9, NDUFAB1, NDUFB10, NDUFB11, NDUFB8, NDUFS1, NDUFS3, NDUFS5, NDUFS6, NDUFS8, NDUFV1, NDUFV2, PCCA, PGLS, PGM1, PGM2, PLOD1, POR, PPP1CB, PRDX5, PRKAR1A, PRKAR2A, PRXL2A, PYGB, PYGL, RAP1A, RPE, SCP2, SDHA, SDHB, SLC25A5, SLC2A1, SNCA, SOD2, SQOR, TALDO1, TKT, TMX1, TMX4, TPI1, TST, TXN, TXN2, TXNL1, TXNRD1, UGP2, UQCRB, UQCRC1, UQCRC2, UQCRH
Column: 41598_2020_58362_MOESM2_ESM.xlsx-145_proteins_in_OxRed_process-T_Gene_names
Caption: The proteomic analysis identified 2307 proteins with a false discovery rate (FDR) of **1**  Dataset 1

Genes (15): ACAA1, ACADM, ACADVL, ADIPOQ, BDH2, DECR1, ECH1, ECHS1, HADH, HADHA, HADHB, HSD17B4, PCCA, POR, SCP2
Column: 41598_2020_58362_MOESM2_ESM.xlsx-Fatty_acid_oxidation_16_prots-T_Gene_names
Caption: The proteomic analysis identified 2307 proteins with a false discovery rate (FDR) of **1**  Dataset 1

Genes (28): ACLY, ADIPOQ, ALDH2, APOA1, APOA2, ATP5PB, CYCS, DCXR, ECHS1, GFPT1, GNB1, GNB2, HADHA, HSD17B4, IDH1, NDUFA13, NDUFA5, NDUFA7, PLOD1, PRKAR1A, PRXL2A, SDHA, SLC25A5, SLC2A1, SNCA, TALDO1, TST, TXN2
Column: 41598_2020_58362_MOESM2_ESM.xlsx-Oxido-reduc_process_signif_1-T_Gene_names; 41598_2020_58362_MOESM2_ESM.xlsx-Oxido-reduc_process_signif_2-T_Gene_names
Caption: The proteomic analysis identified 2307 proteins with a false discovery rate (FDR) of **1**  Dataset 1

Genes (302): ABCB10, ABL1, ABL2, ACO1, ACO2, ADM2, AGER, AHR, AIFM1, AKR1A1, AKR1B1, AKR1B10, AKR1C1, AKR1C3, AKT1, ALB, ALDH2, ALDH3A1, ALDH3B1, ALDH7A1, ALOX15, ALOX5, AOC3, APEX1, APOA1, APOD, APOE, APP, AQP8, ARG2, ARL6IP5, ATF3, ATF4, ATM, ATOX1, ATP13A2, ATP7A, BACH1, BACH2, BAX, BLVRA, BOK, CA3, CASP3, CASP4, CAT, CAV1, CBR1, CBR3, CCL2, CCS, CD36, CLU, COX10, CP, CRYZ, CRYZL1, CUL3, CXCL8, CYBA, CYBB, CYCS, CYGB, CYP2E1, DCD, DDIT3, DDIT4, DGKK, DHCR24, DNM1L, DUOX1, DUOX2, DUSP1, EIF2AK3, EIF2S1, ENC1, ENDOG, EPHX1, ERCC6, ERO1A, FABP1, FDXR, FOXO1, FOXO3, FOXO4, FTH1, FTL, FTMT, FXN, G3BP1, G6PD, GABPA, GAPDH, GCLC, GCLM, GFER, GGT1, GLO1, GLRX, GLRX2, GLRX3, GLRX5, GLS2, GPLD1, GPX1, GPX2, GPX3, GPX4, GPX5, GPX6, GPX7, GPX8, GSR, GSS, GSTA1, GSTA3, GSTA4, GSTM1, GSTM2, GSTM3, GSTM4, GSTM5, GSTO1, GSTO2, GSTP1, GSTT1, GSTZ1, HFE, HIF1A, HMOX1, HMOX2, HP, HSD17B10, HSF1, HSPA1A, HSPA4, HSPA9, HSPB1, HSPB2, HSPD1, IREB2, ISCU, KEAP1, KL, LONP1, LRRK2, MAFA, MAFF, MAFG, MAFK, MAOB, MAP3K5, MAPK1, MAPK14, MAPK8, MAPK8IP1, MAPKAPK2, MGST1, MPG, MPO, MSRA, MSRB1, MSRB2, MSRB3, MT-ND1, MT-ND3, MT1F, MT2A, MT3, MTF1, MTO1, MUTYH, NCF1, NCF2, NCF4, NDRG1, NDUFA6, NDUFAB1, NDUFB5, NDUFB8, NDUFC2, NEIL1, NEIL2, NFE2L1, NFE2L2, NFKB1, NGB, NOS1, NOS2, NOS3, NOX1, NOX3, NOX4, NOX5, NQO1, NQO2, NR3C2, NRF1, NUDT1, NUDT2, NXNL1, OGG1, OLR1, OSGIN1, OSR1, OXR1, OXSR1, P4HB, PAFAH2, PARG, PARK7, PARP1, PDSS1, PEPD, PHB1, PINK1, PLA2G7, POLB, PON1, PON2, PON3, PPARA, PPARD, PPARG, PPARGC1A, PPIF, PRDX1, PRDX2, PRDX3, PRDX4, PRDX5, PRDX6, PRKAA1, PRKAB1, PRKCB, PRKCD, PRKD1, PRKN, PRNP, PTGR1, PTGR2, PTGR3, PTGS1, RCAN1, RDH12, RGN, RNF7, ROMO1, RRM2B, SCARA3, SCARB1, SCP2, SELENOP, SENP3, SERPINF1, SESN1, SESN2, SHC1, SIRT1, SIRT3, SIRT6, SLC12A2, SLC23A1, SLC23A2, SLC25A14, SLC25A27, SLC6A6, SLC7A11, SMOX, SMPD3, SNCA, SOD1, SOD2, SOD3, SQSTM1, SREBF1, SRXN1, STK39, TESMIN, TF, TFAM, TIA1, TP53, TP53I3, TRAP1, TRPA1, TRPM2, TXN, TXN2, TXNDC17, TXNIP, TXNRD1, TXNRD2, TXNRD3, UCP2, UQCRQ, VAT1, VNN1, WNK1, WRN, XDH, XRCC1
Column: 41598_2020_58362_MOESM4_ESM.xlsx-lookup_csv-gene
Caption: The proteomic analysis identified 2**3**  Dataset 3

Genes (262): ABCB10, ABL1, ABL2, ACO1, ACO2, AGER, AHR, AIFM1, AKR1A1, AKR1B1, AKR1C1, AKR1C3, AKT1, ALDH2, ALDH3B1, ALDH7A1, ALOX5, AOC3, APEX1, APOD, APOE, APP, ARG2, ARL6IP5, ATF3, ATF4, ATM, ATOX1, ATP13A2, BACH1, BACH2, BAX, BLVRA, BOK, CA3, CASP3, CASP4, CAT, CAV1, CBR1, CBR3, CCL2, CCS, CD36, CLU, COX10, CP, CRYZ, CRYZL1, CUL3, CYBA, CYBB, CYCS, CYGB, CYP2E1, DDIT3, DDIT4, DHCR24, DNM1L, DUOX1, DUOX2, DUSP1, EIF2AK3, EIF2S1, ENC1, EPHX1, ERCC6, ERO1A, FDXR, FOXO1, FOXO3, FOXO4, FTH1, FTL, FXN, G3BP1, G6PD, GABPA, GAPDH, GCLC, GCLM, GFER, GGT1, GLO1, GLRX, GLRX2, GLRX3, GLRX5, GLS2, GPLD1, GPX1, GPX2, GPX3, GPX4, GPX7, GPX8, GSR, GSS, GSTA4, GSTM2, GSTM3, GSTM4, GSTM5, GSTO1, GSTO2, GSTP1, GSTZ1, HFE, HIF1A, HMOX1, HMOX2, HP, HSD17B10, HSF1, HSPA1A, HSPA4, HSPA9, HSPB1, HSPD1, IREB2, ISCU, KEAP1, KL, LONP1, LRRK2, MAFF, MAFG, MAFK, MAOB, MAP3K5, MAPK1, MAPK14, MAPK8, MAPK8IP1, MAPKAPK2, MGST1, MPG, MSRA, MSRB1, MSRB2, MSRB3, MT1F, MT2A, MTF1, MTO1, MUTYH, NCF2, NCF4, NDRG1, NDUFA6, NDUFAB1, NDUFB5, NDUFB8, NDUFC2, NEIL1, NEIL2, NFE2L1, NFE2L2, NFKB1, NOS1, NOS3, NOX4, NQO1, NQO2, NR3C2, NRF1, NUDT1, NUDT2, OGG1, OSGIN1, OXR1, OXSR1, P4HB, PAFAH2, PARG, PARK7, PARP1, PDSS1, PEPD, PHB1, PINK1, PLA2G7, POLB, PON2, PON3, PPARA, PPARD, PPARG, PPARGC1A, PPIF, PRDX1, PRDX2, PRDX3, PRDX4, PRDX5, PRDX6, PRKAA1, PRKAB1, PRKCB, PRKCD, PRKD1, PRKN, PRNP, PTGR1, PTGR2, PTGS1, RCAN1, RGN, RNF7, ROMO1, RRM2B, RTN4IP1, SCARA3, SCARB1, SCP2, SELENOP, SENP3, SERPINF1, SESN1, SESN2, SHC1, SIRT1, SIRT3, SIRT6, SLC12A2, SLC23A1, SLC23A2, SLC25A14, SLC25A27, SLC6A6, SLC7A11, SMOX, SMPD3, SNCA, SOD1, SOD3, SQSTM1, SREBF1, STK39, TESMIN, TF, TFAM, TIA1, TP53, TP53I3, TRAP1, TRPA1, TRPM2, TXN, TXN2, TXNDC17, TXNRD1, TXNRD2, TXNRD3, UCP2, UQCRQ, VAT1, VNN1, WNK1, WRN, XDH, XRCC1
Column: 41598_2020_58362_MOESM4_ESM.xlsx-lookup_csv-Ensembl_ID
Caption: The proteomic analysis identified 2**3**  Dataset 3

Paper: PMC6992811
